Paper: PMC11282790
Gene lists read by software from the paper's tables and supplementary files (Rummagene). Names were converted to human gene symbols, whatever the organism studied; row order is not kept.

Column: 13027_2024_597_MOESM1_ESM.xlsx-Suppl_Table_2_-_NGS-Unnamed_6; 13027_2024_597_MOESM1_ESM.xlsx-Suppl_Table_5-Unnamed_6
Genes (11): TCF3, SETD1B, FOXC1, MYC, KMT2C, KMT2D, IGLL5, MGA, LTB, EP300, SPEN
